Paper: PMC11316802
Gene lists read by software from the paper's tables and supplementary files (Rummagene). Names were converted to human gene symbols, whatever the organism studied; row order is not kept.

Column: 41598_2024_Article_68837.nxml-Table_2-Gene; 41598_2024_Article_68837.nxml-Table_3-Gene
Genes (58): KANK1 CDK20 NUP107 AVIL SCARB2 FAT1 MYO1E DLC1 COL4A3 ITSN1 PDSS2 CD151 ITSN2 ITGA3 TP53RK COQ6 KIRREL1 CFH KANK4 NPHS1 TTC21B CD2AP NUP93 NUP85 COL4A4 WDR73 XPO5 NUP133 PMM2 LCAT KANK2 LAMA5 ALG1 NPHS2 LAMB2 TNS2 NUP205 CUBN EMP2 ITGB4 SMARCAL1 DGKE MAGI2 COQ8B GAPVD1 CRB2 ANKFY1 MMACHC COQ2 NUP160 ARHGDIA OSGEP TPRKB ZMPSTE24 SGPL1 PTPRO NEU1 NPHP4

Column: 41598_2024_68837_MOESM1_ESM.docx-0-ADCK4
Genes (56): ITGB4 COQ2 GAPVD1 CRB2 DGKE ITSN1 FAT1 SCARB2 XPO5 CD2AP EMP2 NEU1 NUP85 PTPRO CUBN ARHGDIA NUP160 COL4A3 ZMPSTE24 CFH NUP93 PDSS2 MYO1E KANK1 SGPL1 SMARCAL1 KANK2 PMM2 CDK20 NPHP4 KANK4 AVIL CD151 NPHS2 WDR73 ANKFY1 LCAT ITGA3 DLC1 NUP205 ALG1 COL4A4 NUP107 MAGI2 TTC21B COQ6 OSGEP KIRREL1 LAMB2 ITSN2 TNS2 TPRKB TP53RK NPHS1 NUP133 LAMA5

Column: 41598_2024_68837_MOESM1_ESM.docx-1-Supplementary_Table_2_Comparison_of_rare_heterozygous_variants_independent_of_pathogenicity_predictions_in_gnomAD_and_non-monogenic_SRNS_patients
Genes (57): KANK1 PTPRO AVIL NEU1 FAT1 ZMPSTE24 LCAT NUP160 SMARCAL1 MYO1E ALG1 ANKFY1 EMP2 NPHS1 TPRKB DGKE NPHS2 KANK2 ARHGDIA NUP205 ITSN2 ITGB4 PMM2 NUP93 DLC1 SCARB2 CFH ITSN1 KIRREL1 CRB2 PDSS2 SGPL1 COL4A4 CD2AP LAMA5 KANK4 PLCE1 TP53RK COQ2 COL4A3 MMACHC TNS2 CD151 OSGEP NUP133 MAGI2 CDK20 CUBN ITGA3 COQ8B NPHP4 NUP85 WDR73 TTC21B XPO5 GAPVD1 LAMB2

Column: 41598_2024_68837_MOESM1_ESM.docx-3-Supplementary_Table_4_Comparison_of_gnomAD_and_SRNS_patients_with_no_confirmed_genetic_diagnosis_for_HPPV_low_stringency_prediction_tools; 41598_2024_68837_MOESM1_ESM.docx-4-Supplementary_Table_5_Comparison_of_HPPV_between_gnomAD_and_confirmed_monogenic_SRNS_patients_low_stringency_prediction_tools
Genes (57): TPRKB XPO5 NUP85 ITSN2 COQ2 NUP107 NPHS1 WDR73 KANK1 DGKE OSGEP LAMA5 NUP133 ALG1 PTPRO NUP93 DLC1 COL4A3 ANKFY1 ITSN1 ITGA3 EMP2 KANK4 MAGI2 CDK20 KANK2 COQ8B NEU1 NUP205 CRB2 KIRREL1 LAMB2 CD2AP SGPL1 CFH TNS2 LCAT TTC21B CD151 ITGB4 CUBN SMARCAL1 NPHP4 ZMPSTE24 SCARB2 NUP160 AVIL TP53RK MYO1E GAPVD1 ARHGDIA NPHS2 PMM2 PDSS2 COQ6 COL4A4 FAT1
